Paper: PMC3809359
Gene lists read by software from the paper's tables and supplementary files (Rummagene). Names were converted to human gene symbols, whatever the organism studied; row order is not kept.

Column: emm2013101x1.xls-Supp1-Unnamed_1
Caption: Click here for additional data file
Genes (40): IFNA1 CXCL10 FCGR3A APOE CYP2C9 IFNB1 GZMB IFNG ICAM1 IFNAR2 F5 CCL3 CTLA4 CXCR1 CPVL CXCR2 FCRL3 GSTM1 FCGR2A IFNA5 FCGR3B CRYAB F2 HSPA1B IFNAR1 ENO1 GSTP1 GSTT1 CCL2 IFNA2 CD28 CYP2C19 HSPA1A HSPD1 CYP1A1 CCL4 CCL5 ACE CCR5 FCN2

Column: emm2013101x1.xls-Supp1-Unnamed_3
Caption: Click here for additional data file
Genes (40): IL12RB1 IL15RA IL13 IL4R IL17C IL17D IL17B IL1B IL12B IL2RA IFNGR2 IL23A IRF1 IRF3 IL10 CXCL8 IL1A IL17A IL10RB IL6 IL17RC IL12RB2 IL4 IL18 IL17F IFNGR1 IL2 IL1R1 IL1R2 IL25 IL2RB IL23R IL10RA IL17RA IL15 IL6R IL18RAP IL17RB IL12A IL18R1

Column: emm2013101x1.xls-Supp1-Unnamed_5
Caption: Click here for additional data file
Genes (40): MPO NOD1 MBL2 KIR3DL2 IRF5 SLC11A1 NFKB1 PTPN22 NAT2 TAP1 ITGA2 SERPINE1 KIR2DS4 SAA1 PSMB9 PSMB8 KIR3DL3 SUMO4 IRF7 MTHFR PROCR MEFV SOD3 KLRD1 TAP2 LEP SELENBP1 IRF6 NOS2 NOS3 KIR2DL1 KLRC2 MICA KIR2DL3 KIR3DL1 KIR2DL4 SOD2 KLRC1 NOD2 SAG

Column: emm2013101x1.xls-Supp1-Unnamed_7
Caption: Click here for additional data file
Genes (12): TPM1 TNF UBAC2 TYMS UBASH3B TLR2 TNFRSF1A TLR9 VCAM1 TNFRSF1B VEGFA TLR4

Column: emm2013101a.nxml--Gene
Caption: rare SNVs and seven common SNVs were shown to have significant associations with BD (**Table 2**)  List of 13 nonsynonymous SNVs genotyped in 61 patients with Behçet's uveitis and 320 normal controlsIFNA2CYP2C19KIR3DL3IFNAR1IL2RBMTHFRFCGR3AMICAICAM1KIR2DL4IFNGR2
Genes (11): KIR2DL4 ICAM1 FCGR3A CYP2C19 KIR3DL3 IL2RB IFNAR1 IFNGR2 MTHFR IFNA2 MICA
